Paper: PMC10851778
Gene lists read by software from the paper's tables and supplementary files (Rummagene). Names were converted to human gene symbols, whatever the organism studied; row order is not kept.

Column: mmc3.xlsx-Sheet1-Unnamed_2
Genes (5): MARCHF6, FXN, RORB, PSD3, POLR3B
